Source: Rummagene, which extracts columns of genes from supplementary tables. Genes are given as human symbols even where the study used another organism, and not in the table's order.

Genes (68): AMPD2 ANXA5 AXL B4GALT5 BARD1 C6orf132 CCL7 CEP97 CKS2 DCTN5 DDR1 DKK3 DR1 E2F8 EPPK1 EPSTI1 FANCI FGD6 GGH GPAT2 GPATCH4 HMGA2 HNRNPAB HSPH1 IER5L LBR LILRB4 MAP3K12 MORC3 MXRA5 MYH10 NAE1 NPR2 NRP1 NUP98 PCOLCE PFN1 PLS1 POFUT4 PPP1R3B PRDM6 PUM1 RAB20 RAB23 RAB40B RBM8A SERINC2 SLC35B4 SMURF2 SNAI2 SNRPB2 SPAST STARD3NL SYNGR3 TIGD7 TMSB10 TNFRSF10D TNFSF11 TPM2 UBE2W UBFD1 UGT8 ZC2HC1A ZCCHC9 ZDHHC12 ZNF184 ZNF367 ZNF627
Column: 12920_2020_681_MOESM1_ESM.xlsx-S3-Unnamed_24

Genes (68): ABTB2 ACOT4 AP1M2 APAF1 ARRDC2 BROX CBFB CCT6A CMTM3 CREB3 CTDSPL CTSE DBI DBNL DCP2 DNAJC13 DUSP23 EBNA1BP2 ECM1 EFS ERCC8 FAF2 FEM1B FER FXYD3 G6PD GGPS1 ICAM5 IFNE IGFBP7 ITGB1 KCTD11 KIAA0930 LIMS1 LRCH2 MAST4 MTX1 MX2 NCF2 NCK1 NEK1 NKX3-2 NR2F2 NUDCD2 OSGEPL1 PGM2 PHLDA1 PLAAT4 PSEN1 RCC2 RFTN1 RNF213 RNF31 RRAD RTP4 SEC23IP SIPA1 SLC44A1 SNX5 TAOK3 TFPI TRMT6 TWF2 WDFY1 ZBED6 ZNF174 ZNF234 ZSCAN12
Column: 12920_2020_681_MOESM1_ESM.xlsx-S3-Unnamed_25

Genes (65): ABCD4 ABHD3 ATP6V1D C9orf78 CHN1 COA5 COIL COL7A1 COPG2 CYTH1 DIDO1 DLG1 DNAH2 DPYSL3 DTYMK FGF2 FUT8 GLIS1 HGF HILPDA HIP1 IGSF3 ISM1 ITGB5 ITGBL1 KDM5B LMO4 LZTS1 MACIR MAD1L1 MAGOHB MEAF6 MRPS12 MSRB3 NCEH1 PARP14 PARP9 PLAC8 PLEKHH2 PNKP PRDX5 PRSS23 PSAP PTHLH QKI RAB43 RARS1 SLC30A1 SPSB2 TBCCD1 TDRKH TEN1 TES TIPRL TMEM87B TRADD TRAM2 TREM1 TSLIG3B UBE2D1 VAMP7 VPS35 XPO1 ZFYVE19 ZFYVE26
Column: 12920_2020_681_MOESM1_ESM.xlsx-S3-Unnamed_26

Genes (64): ACTR2 AKTIP ANKRD36B AVL9 C19orf18 C1QTNF3 CD14 CD68 CMYA5 COX7B CSRP2 DACT1 DLG4 ESF1 FBXO36 FERMT1 HERC5 HSPG2 KIF20A LDAF1 LMO7 LXN MDFIC MED1 MFAP5 MPG MRPL46 MRPS10 NEMF OSBPL3 PDE6D PIR PITX1 PLA2G10 PLSCR3 PNKD PRR3 PTGFRN PTGS2 PTPN2 PTTG1 RABIF RAN RFX5 RILPL2 RP2 RPP30 RPUSD2 SCNM1 SETD4 SFTPA2 SMYD3 SOX9 SPINT2 TFB1M TFIP11 TIPIN TMEM223 TPM1 TSNAX TSPAN18 ZFHX4 ZNF235 ZNF766
Column: 12920_2020_681_MOESM1_ESM.xlsx-S3-Unnamed_27

Genes (63): AFAP1 ANKS3 ASNSD1 BDP1 CKAP2 DNM3 EHF EIF4G3 ERH FAM78B FAM81B FLNB FZD1 GDPD3 GJB3 GMPS GPR107 HYLS1 ITM2B KBTBD6 LIPG LLPH LRP1 LRRC42 LRRFIP1 MACC1 MCM5 MFAP2 MKI67 MKX MYL6 MYO9A NACAD NAT14 NCOA6 NEK6 NKIRAS2 ORMDL2 PCYT1A PDP1 PGM2L1 PI15 POLB PRB3 PRCC PTPN1 RAB7A RDH11 RNASEH2A RNF149 RUNX1T1 SGCD SH3RF3 SIRT4 SLC12A8 SLFN5 SMC1A STX4 TAX1BP3 TMEM127 TNFSF13B WWC3 ZNF281
Column: 12920_2020_681_MOESM1_ESM.xlsx-S3-Unnamed_28

Genes (60): ACVR1 ALPK2 ANTXR1 APOD ARPP19 AURKA C9orf152 CARD9 CDC73 CFL1 CSTB EDIL3 EP400 EPS8 GOPC GPD2 GSTP1 IAH1 IDI1 IRAG1 KCTD9 KIAA1755 LARP7 LOX LPAR5 LTBP1 LTBP2 LZIC MASTL MFAP1 MICB MTOR NAGA NCOA3 NDUFAF3 NEIL3 NOP16 NUDT15 PFDN4 POU2AF2 PRND RBBP9 RGL2 RIPK4 RPS6KA4 SPIN1 SPIRE1 TCEAL1 THBS3 THY1 TNFSF12 UBE2M VSTM2L WDR36 WDR54 WNT5A YWHAZ ZG16B ZNF260 ZNF45
Column: 12920_2020_681_MOESM1_ESM.xlsx-S3-Unnamed_29

Genes (58): ANKRD22 ANTXR2 AP4M1 ARHGAP6 ARHGEF2 ARL10 ATR CCDC61 CDR2 COL8A2 CPSF6 CTNNB1 DBF4 DERL1 EDNRA EFEMP2 EPS8L1 FEZ1 GABARAPL2 GABRD GALE GOLIM4 HDAC1 HNRNPC KBTBD4 KIF20B LRRC1 MED4 MICU1 MRPS23 OSTM1 PANX1 PCDHGA10 PPIH PPP1R2 PPP1R37 PSMC3IP PSRC1 PTK2 RAD54B RBBP5 RNF135 RNF39 ROBO3 SGMS2 SLC25A43 SPNS1 TCF3 TFAP2C TFRC TMEM185A TMEM53 TUBB6 UBE2C UBE2Q2 USP37 VIM ZNF649
Column: 12920_2020_681_MOESM1_ESM.xlsx-S3-Unnamed_30

Genes (57): AREG ARHGEF18 ATAD2 BACH1 CAMSAP1 CERS6 CLEC11A COL16A1 CORO2A DDX23 DHCR7 DPYSL2 FBXO32 FCGR2B FLOT2 GAP43 GAPDH GLMN HIGD1A HLA-A HOXA1 IQCE IST1 KATNAL1 LBH MAD2L1BP MAP2K1 MAP4K4 MINPP1 MMD MMP14 NAP1L1 NYNRIN PAICS PEX13 PKN3 POLE2 PPP1R1C PUSL1 R3HDM2 RPA3 RPL26L1 SAR1A SCNN1A SLC7A7 SNX29 SPDEF TEAD1 TET3 TFEC TRIM31 TRIO TTLL1 TYMP UBE2S ZC3H13 ZNF283
Column: 12920_2020_681_MOESM1_ESM.xlsx-S3-Unnamed_31

Genes (56): ARL4A ASCC2 ATP2B4 B3GALNT1 BUB1B C12orf75 C4orf33 CACYBP CDC6 CEP41 CHMP2A CTSA CXCL10 DCUN1D1 DHX34 DNAI4 EPC2 EPHA2 FABP3 FOXQ1 FZD2 GADD45GIP1 GAS7 GEN1 GNB2 HLA-DQA1 IFI16 ITGB1BP2 KLF5 LIMA1 LRP8 MLPH MSL3 NAPB NINJ2 NMNAT2 NR1H2 OMD PDE10A PHF23 POLR3K PSD3 RAB4B RASSF8 RNASEL SLC39A1 SYNDIG1 TANK TBX18 TGFB1 TIMM21 TRIL UBE2T ZFP1 ZNF823 ZSWIM3
Column: 12920_2020_681_MOESM1_ESM.xlsx-S3-Unnamed_32

Genes (53): ADH5 AKIRIN1 BATF BIRC5 CACNA1C CASP8 CATSPER1 CCDC167 CENPN CHCHD2 COXFA4L3 CTSD DNAJB6 DYNC2H1 EFR3A EHBP1 EPDR1 EVI5 GREB1L GTPBP4 H2AX HNRNPUL2 IDS KATNA1 LGALS4 LITAF LPAR6 MDK NAA15 NARF NAV3 OPLAH OSBPL10 PACC1 POLRMT PSMC2 PYROXD2 RARG SDC1 SH3PXD2B SLC25A13 SSH3 TACC3 TLR2 TM4SF4 TNIP1 TPST1 TSHZ2 UBASH3B UBE2A ZFP64 ZNF329 ZXDB
Column: 12920_2020_681_MOESM1_ESM.xlsx-S3-Unnamed_33

Genes (50): ADRM1 AP1G2 ARHGAP1 ARL3 ATP1B1 CCR1 CENPL CIAPIN1 DDAH2 DDR2 EEF1E1 FERMT3 GRIN2A H2BC5 HAUS1 HAUS6 HBEGF ID3 KIAA1671 KRT8 LATS2 LYPLA1 MAST2 NAP1L4 NCAPG2 NT5E NTAN1 NUDCD3 ORC1 OSMR PCGF3 PNMA1 PPP4R1 PRKDC PRKG1 PSMA4 PSMC6 PTTG1IP RAP2B RGS7BP RHBDF1 RNF7 SDC4 SERPINE2 SLC30A7 SLC35E4 THUMPD2 TIMM17B TMEM219 UNG
Column: 12920_2020_681_MOESM1_ESM.xlsx-S3-Unnamed_34

Genes (48): AGFG1 BDNF BID BTBD10 CABYR CARD11 CCN2 CENPI DOCK6 DYNLT2B EXOC5 FBXO34 GLCE GNG12 HEXA HOXB4 HOXC5 LASP1 MAGED1 MORC2 NFKBIL1 NISCH NOX1 PBK PDGFRA PDIA5 PLXDC2 PROM1 PSMA5 RBM7 SBF2 SHISA4 SHROOM3 SLC25A24 SNRNP27 SPAG1 SPOCD1 ST3GAL2 STX6 SUMO3 SYNJ2 TIMM17A USP14 VKORC1L1 ZC4H2 ZDHHC7 ZNF185 ZNF322
Column: 12920_2020_681_MOESM1_ESM.xlsx-S3-Unnamed_35

Genes (46): ALDH16A1 BASP1 CAMSAP2 CENPH CXCL14 CYB5B DHCR24 DUSP11 ETV3 ETV4 EVPL EXOC8 F2R FIRRM FTL GNAI2 GNB5 HEXIM1 HSP90AA1 IFI27 INVS LIX1L MACF1 MAGED2 MBOAT1 MCM3 MXD1 NECAP2 PIGA PIGB POLR2K PPP1R8 PRICKLE1 RTEL1 SLC10A3 SLC44A5 STAT1 TBCB TJP1 TMPRSS3 UBE2N VRK1 WIPF1 WTIP WWTR1 ZNF462
Column: 12920_2020_681_MOESM1_ESM.xlsx-S3-Unnamed_36

Genes (45): AGT ANKRD16 C1orf116 CACNB3 CCN4 CENPF CHD1L DEPDC5 ECM2 EFNA5 EXOC1 FNBP1L H2BC9 H3C10 HMGN4 HOMER1 IFT25 ISG15 ITPRIPL2 KLHL29 LEF1 MITD1 MRPL44 NALCN P4HA3 PABPC1 PIEZO1 PIGU PKP2 PML POT1 PPM1M RBX1 SEC23A SESN3 SFXN1 SKA1 SLC16A1 SLC20A1 STK31 THOC6 TRPM4 UBE2I VCL ZBTB34
Column: 12920_2020_681_MOESM1_ESM.xlsx-S3-Unnamed_37

Genes (42): AHSA1 ARSI ARSJ BIRC3 BRCA1 CBL CDK19 CENPE CETN2 CHML CX3CR1 DHX57 DNAJC15 DOCK5 EFNA3 EFNB2 ENY2 GABPA HAUS8 HRAS IRF9 LACC1 MAP7D1 MSC NAP1L3 NEK2 NLRX1 NNMT NRAS PAQR8 PDE1A PPM1J PRRG4 PTAFR PTBP3 REN RPL39 SLC10A7 SP5 TIMELESS TRIM16 ZYX
Column: 12920_2020_681_MOESM1_ESM.xlsx-S3-Unnamed_38

Genes (40): ANKRD35 B2M B3GALT5 CBLB CCDC34 CCT5 CENPA CHEK2 COTL1 CPD DENND3 DNAJC8 EGFL6 FAM171B GNL2 IKZF2 IRAK3 NBN NPHP1 OTUD6B OXCT1 PDLIM2 PHKG2 PRMT7 RAB2B RAC1 RUNX2 SCUBE3 SLC16A5 SNX27 SPON2 STK38 TCN1 TMC7 TNIP2 TRNT1 TTC33 VAMP3 WDHD1 ZBTB41
Column: 12920_2020_681_MOESM1_ESM.xlsx-S3-Unnamed_39

Genes (38): ARHGEF12 ATP2A2 AURKB BCR CD109 CDK9 CENPW CHEK1 CORO1C CRIPT DNAJA4 DNAJC9 DRAM1 DSG2 GPR153 HENMT1 HMGB2 IL22RA2 KCND1 KRT18 LAD1 MEF2A NCBP1 NET1 NSDHL PDLIM3 POLR3GL PPARG RRP15 RUNX1 SELPLG SLC24A3 SLIRP SMARCAL1 SOCS5 TSC22D1 U2SURP ZNF827
Column: 12920_2020_681_MOESM1_ESM.xlsx-S3-Unnamed_40

Genes (36): ANKRD29 AP2M1 ASF1B ASPH BAG5 CDC45 CORO1B EZH2 GINS2 GPR137B GZF1 IL1R1 KITLG LMBR1 LMNB2 MCM3AP MDH1 MDM2 MTHFD1L MYO1E NT5C2 PKD2 PRR16 RAB21 SDSL SIX1 SLC15A3 SLC43A3 SNX17 TAX1BP1 TMEM123 TRIB2 UBXN1 ULBP3 VPS37B ZNF469
Column: 12920_2020_681_MOESM1_ESM.xlsx-S3-Unnamed_41

Genes (35): ADAM28 ADCK5 ARPC2 BICD1 C5orf24 C7orf57 CAPG CEP290 CHI3L1 CSE1L DBN1 DDX41 EHD2 EPHB4 ESCO1 GINS3 MED8 MICALL2 MNS1 MYOF NCOR2 NUDT5 PHB1 PIBF1 PLK2 POLR2I PPP2R3C PRPF31 S100A3 TCP11L1 TGFB2 TMSB15A TNFSF13 TUBB3 WDR82
Column: 12920_2020_681_MOESM1_ESM.xlsx-S3-Unnamed_42

Genes (32): ACTG1 AKIP1 AMBRA1 ANXA2 ARPC5 ARRDC3 B3GNT3 CCNB1IP1 CD47 FABP5 GINS1 GPI IFITM2 M6PR MBD5 MELK MID1 NR2C1 NUDT6 OSBPL8 PLEKHB2 PRDX1 SH3BGRL3 SHISA6 SLBP STEAP2 TMEM182 UBA1 ZDHHC6 ZEB2 ZNF776 ZNF92
Column: 12920_2020_681_MOESM1_ESM.xlsx-S3-Unnamed_43

Genes (32): ABCC10 BRK1 CCNE2 CDC27 CEP19 CX3CL1 ITPRIP KCNMB4 LMLN LRRC8A MN1 MRPS6 MTFMT NIP7 NOL3 NPDC1 NRBF2 PRTG PTGER2 PTS SMARCA4 STING1 STK3 TCF7L2 TMEM237 TMTC3 TRIM47 TUFT1 UCN UPP1 VPS45 ZNF394
Column: 12920_2020_681_MOESM1_ESM.xlsx-S3-Unnamed_44

Genes (31): ANXA11 ARPC1A B3GALT4 BBS10 BLZF1 C4orf46 CDKN2B CRIP2 FASTKD4 FBXO5 HMG20B HMGA1 KCTD6 KTI12 MED17 METRNL PFDN2 PJA1 PRKAA1 RAE1 SACK1H SLC16A3 SPAG5 SPECC1L SPICE1 SUMO1 SUSD1 TRIP10 TSG101 VPS41 ZNF891
Column: 12920_2020_681_MOESM1_ESM.xlsx-S3-Unnamed_45

Genes (30): AIFM2 AP1M1 BCAP29 BRAP C1GALT1C1 CC2D2A CDC42 EFTUD2 FAU FGF20 FXYD5 HES1 HLA-DPB1 KIF4A LGR6 LRCH1 MCM6 MIMS1 PARD6B PDZD2 PGAM1 PPP2R5E PTGES RAI14 TMCO1 TRIP13 VAT1 WASF1 WRNIP1 ZNF569
Column: 12920_2020_681_MOESM1_ESM.xlsx-S3-Unnamed_46

Genes (29): ABCC1 CABLES1 DERA DHX35 EFNA2 ENTHD1 FRK GPR84 HCCS IER3 IGSF9 KDELR3 LAMC1 MAFF MFAP3 NDUFS6 NT5C PLP2 PRPF6 RAD51 SNX7 TACSTD2 TANC2 TMCO6 TMSB15B TRAFD1 TUBB4B TXNDC9 ZMYM1
Column: 12920_2020_681_MOESM1_ESM.xlsx-S3-Unnamed_47

Genes (28): AKT3 ALS2 ARHGAP11A ATP1B3 C16orf46 CCDC92 DAPP1 DCLRE1B FAM177A1 LACTB2 MALSU1 MOCOS MTDH NDUFAB1 PIP4K2C PRMT5 RAD50 RAP2C RBMS1 RTKN2 SCLT1 SS18 ST14 TBX15 TM4SF1 TNS4 TRAF4 VARS1
Column: 12920_2020_681_MOESM1_ESM.xlsx-S3-Unnamed_48

Genes (27): BACE2 C12orf56 CASP2 CDKN2A CLMB CTTN DEGS1 DEPDC1 DNAH5 DOCK4 GRHL1 HMGCR INTS7 LRR1 P4HA1 PDZD11 PERP RBMS2 SAT1 SMNDC1 SNRPG THSD7A TIAM1 TLR8 WDR59 YOD1 ZNF804A
Column: 12920_2020_681_MOESM1_ESM.xlsx-S3-Unnamed_49

Genes (26): ASPM ATXN3 C18orf54 CARD16 CASP3 CCDC138 CCT2 CDK1 CSTF1 EIF3I IFNAR2 MALL NHLRC3 PCDH1 PIGG PKP3 RBM12 RPLP1 SLC35A2 SQSTM1 TMEM119 UBE2K UBE2Z UMPS VEZT ZDHHC16
Column: 12920_2020_681_MOESM1_ESM.xlsx-S3-Unnamed_50

Genes (25): ACBD3 BORA CCT3 CDK5 DCAF13 DGKH E2F6 EIF6 FIGNL1 HIF1A IRAK1 MAL2 MMS19 NDC80 NKRF NOD2 NUP54 PMP22 PON2 RELL1 RNF168 SOX11 SPRY4 TOX2 TWF1
Column: 12920_2020_681_MOESM1_ESM.xlsx-S3-Unnamed_51

Genes (26): ARAP2 ATP11A ATP11C CASP4 CCT7 CDK7 CLCF1 ELF4 FMN1 FZD6 HDX IMPA1 INTS2 IRAK2 IVNS1ABP KRT27 LSM1 NUP93 PDLIM5 PHRF1 RAP2A SCO2 SLC35E3 SPA17 STON1 VPS8
Column: 12920_2020_681_MOESM1_ESM.xlsx-S3-Unnamed_52

Genes (26): ADAR ANKRD39 BCAR3 CAD CCDC146 CDC23 CDH2 CENPM CLEC12A DPYSL4 EHD3 ERBB3 FANCB KPNB1 METTL6 MZT1 NBEAL2 OLFM4 RBBP8 SRGAP2 SRI SRP14 TRIM11 UBE2V2 ZDHHC5 ZNF200
Column: 12920_2020_681_MOESM1_ESM.xlsx-S3-Unnamed_53

Genes (24): CAPRIN2 CARD10 CNTN1 DDIT4L DGUOK ERBB2 EXOSC2 FAM110A FDPS GAN GTPBP10 LSM7 MITF MLF1 NCBP2 PALB2 RAB10 SHC1 SLFN11 SLFN12 SMARCAD1 TRIM14 ZNF684 ZNF805
Column: 12920_2020_681_MOESM1_ESM.xlsx-S3-Unnamed_54

Genes (24): BNIP2 BPGM CLTB CRLF1 DNM1L DPF2 EHD1 ETV6 EXOSC3 FIP1L1 FMNL2 GNAI1 H2AC6 IQGAP1 ITGB1BP1 LIN37 MTBP NAV1 NCAPD3 PGP RTN4 SLCO3A1 TRPC1 WDR25
Column: 12920_2020_681_MOESM1_ESM.xlsx-S3-Unnamed_55

Genes (23): ADAMTS3 ANKRD27 ASB6 ASPHD2 ATP11B ATP6V1H BMPR2 C1QTNF2 C1QTNF6 H1-10 KLF16 NUDT1 PCDHB7 PRMT1 RAC3 RANBP1 RIMOC1 RPS10 RTN2 SMC2 TMC6 TMEM176A ZNF284
Column: 12920_2020_681_MOESM1_ESM.xlsx-S3-Unnamed_56

Genes (22): ADO AKAP12 CCDC88A CLDN4 DHX58 EIF4A3 ELF1 GLI3 H1-0 MED7 MRPL28 MSMO1 NIPSNAP3A OSBPL6 PRDM1 SOX4 STYX SUZ12 TOM1 TPBG ZBTB2 ZDHHC13
Column: 12920_2020_681_MOESM1_ESM.xlsx-S3-Unnamed_57

Genes (21): ADM AJUBA ATP13A3 CCDC102B E2F3 EDAR FEZ2 GPR137C HEATR6 LDHA LRRC8E MRFAP1 OGFRL1 PLIN3 PRTFDC1 SCCPDH SNX9 TMEM38A TXNRD3 UTP18 VDR
Column: 12920_2020_681_MOESM1_ESM.xlsx-S3-Unnamed_58

Genes (20): CARD14 CHORDC1 EIF2B2 ERMP1 GJA5 LAMA2 LRP10 MNT NAB1 OBI1 PAK1IP1 PRELP RNF13 SLC45A3 SPOPL SYT11 TET1 TRIM68 TXNRD1 USP21
Column: 12920_2020_681_MOESM1_ESM.xlsx-S3-Unnamed_59

Genes (18): ASPHD1 C17orf75 CD200 CELF1 CLDN11 CUL4A FSD1 GNAI3 HMGXB4 HRH1 LAMA4 MAP9 MCM2 PRRG1 SLC6A8 TRIM69 ZFR ZNF320
Column: 12920_2020_681_MOESM1_ESM.xlsx-S3-Unnamed_60

Genes (18): CD9 COL4A5 EIF2AK2 F3 FAM124B FAR2 FBXO22 GIN1 IKBKB IRF6 MAPRE1 METTL18 PARP3 PSMC4 RBM19 ROBO1 TIMM10 ZNF521
Column: 12920_2020_681_MOESM1_ESM.xlsx-S3-Unnamed_61

Genes (17): ABCC3 BAZ1B BBS7 GFUS INF2 KIN NAB2 NEK7 NME1 OSBPL11 PIGC RNF217 RNF25 RUNDC1 SAMD9L SIX4 TOR1AIP2
Column: 12920_2020_681_MOESM1_ESM.xlsx-S3-Unnamed_62

Genes (17): BAX C1orf216 COLEC12 GJA4 GNPDA1 MREG POLR2B RBM10 RCOR1 SERTAD4 SLC22A15 SPON1 SRSF1 SYT17 TRPS1 ZNF567 ZNF571
Column: 12920_2020_681_MOESM1_ESM.xlsx-S3-Unnamed_63

Genes (15): ATP6V1F B4GALT4 CCNB2 FRMD5 GPSM2 KCND2 KDM3A LRP11 NFE2L3 RPL41 SNRPA TMEM14C USH1C VASH2 ZNF564
Column: 12920_2020_681_MOESM1_ESM.xlsx-S3-Unnamed_64

Genes (15): AIMP2 ATP9A BBS9 CAPN12 CCNB1 EXOC2 GLA IL7 MEGF6 MFSD1 MLLT3 NFE2L1 TMEM140 ZMAT3 ZNF18
Column: 12920_2020_681_MOESM1_ESM.xlsx-S3-Unnamed_65

Genes (15): ACOT9 AIMP1 AKAP5 BHLHE40 CAPN10 CPAP CYB5R4 DTX2 IL15RA JOSD1 MLLT11 MTMR6 NDRG1 NPHP4 OSGIN2
Column: 12920_2020_681_MOESM1_ESM.xlsx-S3-Unnamed_66

Genes (15): ABCC5 BCL10 BHLHE41 CDC123 CENPQ CLIP1 EIF4A1 LRFN4 MAP3K6 MORF4L1 PCDHB14 PTMA RPS18 SPC25 TALDO1
Column: 12920_2020_681_MOESM1_ESM.xlsx-S3-Unnamed_67

Genes (15): ARAP3 BMI1 CUL7 DNM2 FRMD8 GUK1 LSM4 NDUFB2 OASL PAK2 RAB11A RIT1 SPC24 TSPAN2 TSPO
Column: 12920_2020_681_MOESM1_ESM.xlsx-S3-Unnamed_68

Genes (15): ATP6V0E1 BBS12 CCDC14 DDX19B GASK1A GBE1 HARBI1 KGD4 L3MBTL3 PCDHB2 PDZK1IP1 PRR15 RTKN SMARCA1 UPK3B
Column: 12920_2020_681_MOESM1_ESM.xlsx-S3-Unnamed_69

Genes (14): ABTB3 C2CD4A CLCN4 DNMT3A FOSL2 LCA5 POLR2H RAB42 RASAL1 RPAP3 SIM2 TANC1 TBC1D7 THBS1
Column: 12920_2020_681_MOESM1_ESM.xlsx-S3-Unnamed_70

Genes (12): EMILIN2 ERN2 MIER1 MSX2 PDCD2L PKNOX1 PRKCI SLC12A2 SLFN13 TAF13 TXLNA WASL
Column: 12920_2020_681_MOESM1_ESM.xlsx-S3-Unnamed_71

Genes (11): CCNJL CLDN1 CPNE2 KLHL35 PELI1 PLCB4 SLC35D3 STIL STK24 TAF1B TOR3A
Column: 12920_2020_681_MOESM1_ESM.xlsx-S3-Unnamed_72

Genes (10): CCDC82 COG7 CXorf38 DDX47 H2AC8 MYO6 RPS13 TAF1A TMEM47 ZNF639
Column: 12920_2020_681_MOESM1_ESM.xlsx-S3-Unnamed_73

Genes (9): EXO1 FASTKD3 POMP PTPRJ SCYL3 TAGLN2 TMEM43 TRMT1 ZNF439
Column: 12920_2020_681_MOESM1_ESM.xlsx-S3-Unnamed_74

Genes (9): C1QTNF7 FERRY3 GAPVD1 KIAA1586 PSENEN PTPRG RECQL SCYL1 ZMYND8
Column: 12920_2020_681_MOESM1_ESM.xlsx-S3-Unnamed_75

Genes (8): CDK2 GSN HJURP NETO2 PTPRM RPS12 TFPT TRIM38
Column: 12920_2020_681_MOESM1_ESM.xlsx-S3-Unnamed_76

Genes (8): BGN CRLF3 HAPLN3 IFIT5 PGBD1 POF1B PPP2R2C RRAGC
Column: 12920_2020_681_MOESM1_ESM.xlsx-S3-Unnamed_77

Genes (8): CSGALNACT2 CYB5R2 ID1 NIPA2 NTHL1 PCDHB10 PRKCA REXO2
Column: 12920_2020_681_MOESM1_ESM.xlsx-S3-Unnamed_78

Genes (7): IL1R2 PAK1 SLC25A14 SLC25A19 SLC2A3 TLR3 TTK
Column: 12920_2020_681_MOESM1_ESM.xlsx-S3-Unnamed_79

Genes (7): CCDC12 CYP4F3 ITPR3 MYLK NUP205 SLC25A12 SUB1
Column: 12920_2020_681_MOESM1_ESM.xlsx-S3-Unnamed_80

Genes (7): ASB7 CHPF2 DUSP5 IL1RN MIF PILRA SNX21
Column: 12920_2020_681_MOESM1_ESM.xlsx-S3-Unnamed_81

Genes (6): MC1R OSCAR SAMD12 SERTAD1 SMARCA5 ZNF605
Column: 12920_2020_681_MOESM1_ESM.xlsx-S3-Unnamed_82

Genes (6): MNAT1 OST4 PLEK2 SEMA4C SEPHS2 SERTAD3
Column: 12920_2020_681_MOESM1_ESM.xlsx-S3-Unnamed_83

Genes (6): ARAP1 CUL2 HTRA1 MGLL SEMA3C SNAPIN
Column: 12920_2020_681_MOESM1_ESM.xlsx-S3-Unnamed_84

Genes (6): ARHGAP5 FNTA HTRA3 SEMA3E TONSL TOX3
Column: 12920_2020_681_MOESM1_ESM.xlsx-S3-Unnamed_85

Genes (6): CDC42BPA FNTB GRB2 HLA-DRA IARS2 ZNF256
Column: 12920_2020_681_MOESM1_ESM.xlsx-S3-Unnamed_86

Genes (6): CCNG2 CDC42BPB PEA15 SART3 ULBP2 USP42
Column: 12920_2020_681_MOESM1_ESM.xlsx-S3-Unnamed_87

Genes (6): ACSL3 BNC2 HEBP2 HSH2D LRP12 TMEM231
Column: 12920_2020_681_MOESM1_ESM.xlsx-S3-Unnamed_88

Genes (6): BBS2 CXCL16 EMG1 ING1 IWS1 VSIG2
Column: 12920_2020_681_MOESM1_ESM.xlsx-S3-Unnamed_89

Genes (6): ACP3 COMMD4 ERI1 PLEKHA2 VSIG1 YARS2
Column: 12920_2020_681_MOESM1_ESM.xlsx-S3-Unnamed_90

Genes (6): ARF6 CCDC124 DHFR PPIL4 TNIK TPT1
Column: 12920_2020_681_MOESM1_ESM.xlsx-S3-Unnamed_91

Genes (6): CLIP4 DVL2 KCNAB2 MARCKSL1 MYH9 NUP37
Column: 12920_2020_681_MOESM1_ESM.xlsx-S3-Unnamed_92

Genes (6): ICOSLG PSME4 SLC2A6 TBL1XR1 TSPAN8 VGLL4
Column: 12920_2020_681_MOESM1_ESM.xlsx-S3-Unnamed_93

Genes (6): COL24A1 DOK4 NOP10 OXR1 POLR2G TMEM126B
Column: 12920_2020_681_MOESM1_ESM.xlsx-S3-Unnamed_94

Genes (6): ANKIB1 CAPN2 CCR8 CNIH4 RAB3B TLR1
Column: 12920_2020_681_MOESM1_ESM.xlsx-S3-Unnamed_95

Genes (6): CWC27 FKBP7 GSS IL27RA MIB1 MYEOV
Column: 12920_2020_681_MOESM1_ESM.xlsx-S3-Unnamed_96

Genes (6): DEPTOR ELOVL6 GM2A NAA38 PABPC3 SDCBP2
Column: 12920_2020_681_MOESM1_ESM.xlsx-S3-Unnamed_97

Genes (6): BBS4 GPX1 MTMR2 SF3A3 VASP ZNF227
Column: 12920_2020_681_MOESM1_ESM.xlsx-S3-Unnamed_98

Genes (6): GPX8 IFNGR2 ORC6 PHF19 SLC9A6 TMEM200C
Column: 12920_2020_681_MOESM1_ESM.xlsx-S3-Unnamed_99

Genes (6): CDK6 FKBP3 OSGEP ST6GALNAC5 TFF2 ZNF250
Column: 12920_2020_681_MOESM1_ESM.xlsx-S3-Unnamed_100

Genes (6): FDXACB1 PRR13 SPTAN1 TFF3 ZMPSTE24 ZNF575
Column: 12920_2020_681_MOESM1_ESM.xlsx-S3-Unnamed_101

Genes (6): DTX4 EFNB1 F11R RNF24 TBCA THOC2
Column: 12920_2020_681_MOESM1_ESM.xlsx-S3-Unnamed_102

Genes (6): AK4 FA2H GBP3 HTRA4 PI4K2A THOC5
Column: 12920_2020_681_MOESM1_ESM.xlsx-S3-Unnamed_103

Genes (5): BRIX1 GBP2 RECQL5 SLC2A1 TLR6
Column: 12920_2020_681_MOESM1_ESM.xlsx-S3-Unnamed_104

Genes (5): BEND6 CEACAM1 GBP1 NUP85 TLR7
Column: 12920_2020_681_MOESM1_ESM.xlsx-S3-Unnamed_105

Genes (5): MEX3D POR STAT2 STX1A TFE3
Column: 12920_2020_681_MOESM1_ESM.xlsx-S3-Unnamed_106

Paper: PMC7119297 (part 2 of 2)
